Gene lists read by software from the paper's tables and supplementary files (Rummagene). Names were converted to human gene symbols, whatever the organism studied; row order is not kept.

Genes (6): ITGA3 LAMC2 LAMA3 LOXL4 AGRN GPC2
Column: 12885_2025_Article_14081.nxml-Table_5-Gene

Paper: PMC11998150
